Gene lists read by software from the paper's tables and supplementary files (Rummagene). Names were converted to human gene symbols, whatever the organism studied; row order is not kept.

Genes (21): MPG, RAVER2, LRIG1, VTI1A, TERT, PHLDB1, EGFR, LMF1, POLR3B, TP53, IDH1, HEATR3, SSBP2, ZBTB16, MAML2, AKAP6, SLC16A8, MDM4, ETFA, AKT3, STN1
Column: mmc5.xlsx-Circos_SNPS_GRCh37_right_one-Unnamed_5
Caption: Supplementary data 5

Genes (22): POLR3B, ETFA, HEATR3, SSBP2, LRIG1, MAML2, PHLDB1, TERT, MYNN, RAVER2, RHBDF1, VTI1A, LMF1, TP53, AKAP6, MDM4, EGFR, C2orf80, ZBTB16, SLC16A8, AKT3, STN1
Column: mmc5.xlsx-Circos_SNPS_GRCh37_right_one-Unnamed_6
Caption: Supplementary data 5

Paper: PMC9062087
